Gene lists read by software from the paper's tables and supplementary files (Rummagene). Names were converted to human gene symbols, whatever the organism studied; row order is not kept.

Genes (20): ANXA5 CS PTGIS NIPSNAP2 PIGS CANX IMPDH2 IDH2 PHB1 ATP5F1A CD44 UQCRC2 HMGCL C1QBP ETFB OXCT1 ERMP1 SLC25A11 BSG RAB12
Column: pone.0132384.pdf-1-Unnamed_0

Genes (21): SCD RBM7 ITGB3 CTSL C11orf58 MYH2 TRIP12 IDI1 STAT3 NEDD4 MYH3 PGM3 MAP1A ATP2A2 CALCOCO1 CAMK2G CUL3 TARDBP EXOC4 EDF1 HRAS
Column: pone.0132384.pdf-3-Unnamed_0

Genes (23): SPTB CAPRIN1 POLR2G EFHD2 CDC5L MRC2 DDX17 USP39 HDLBP STMN1 DRG1 RPS3 UBAP2L SUGT1 SPG21 DDX5 SPTAN1 OPA1 CPSF7 SEC23B POLR2C CTSA CYRIA
Column: pone.0132384.pdf-4-Unnamed_0

Genes (11): BTF3 COPA EIF4G2 RPS26 ARPC2 RPS24 ACSL4 RPS12 EIF1 LGALS3 SEC31A
Column: pone.0132384.pdf-5-GNB2L1

Genes (26): ATPAF2 EIF2AK2 EIF1 RPS3A SPTB SARNP ATP5F1D RPS3 RBM7 SRRM2 EIF2S3 RPS6 SCD RPS26 RPS12 SPTBN1 CDC5L EIF4A3 GPI ATP5F1A DARS1 EIF1B RPS24 UPF1 CHTOP SPTBN2
Column: pone.0132384.s008.docx-0-Molecules_in_Network_1
Caption: significantly up- or down-regulated proteins (the so called “focus” members) (S4 Fig, S2 and **S3**)  Details of 11 Networks.(DOCX)  Click here for additional data file

Genes (25): SAFB PLS1 POLR2G SUGT1 TIMM17B MYH6 ARPC2 MYH1 MYRIP NEDD4 HSP90AA1 SAFB2 TOMM70 MYH8 MYH2 POLR2C MYH3 BTF3 MYH4 MYH7 PDCD6IP EDF1 TCEA1 UBAP2L DNAH8
Column: pone.0132384.s008.docx-1-Molecules_in_Network_2
Caption: significantly up- or down-regulated proteins (the so called “focus” members) (S4 Fig, S2 and **S3**)  Details of 11 Networks.(DOCX)  Click here for additional data file

Genes (18): CCDC6 RPL23A CTSV COPA TIMP1 DNAJA3 C1QBP ANXA5 LGALS3 EIF4G2 SLC25A11 RPTOR PRKAA1 MYL4 MRC2 PTPA NIPSNAP2 ITGB3
Column: pone.0132384.s008.docx-3-Molecules_in_Network_4
Caption: significantly up- or down-regulated proteins (the so called “focus” members) (S4 Fig, S2 and **S3**)  Details of 11 Networks.(DOCX)  Click here for additional data file

Genes (27): ALDH4A1 USP39 MYC PTGES3 DCAF4 CAVIN4 UTP15 TXNL4A DDB1 SART1 DOCK7 DDB2 DFFB CSTF1 EIF2AK2 AURKB G3BP1 ACSL4 LRRC17 EIF2B1 NPM1 FGF1 USP7 TRIP12 SNRNP200 SNRNP27 NCEH1
Column: pone.0132384.s008.docx-7-Molecules_in_Network_8
Caption: significantly up- or down-regulated proteins (the so called “focus” members) (S4 Fig, S2 and **S3**)  Details of 11 Networks.(DOCX)  Click here for additional data file

Genes (24): MEIS1 EVI5 ERG SRF EPG5 INF2 GATA2 CCND1 FOS IL24 COL1A1 CALCOCO1 KCNIP3 APP IL16 PDXDC1 GRB2 EIF2AK2 RPS6KA3 IL32 SHKBP1 ERMP1 PTPN2 SEC23B
Column: pone.0132384.s008.docx-8-Molecules_in_Network_9
Caption: significantly up- or down-regulated proteins (the so called “focus” members) (S4 Fig, S2 and **S3**)  Details of 11 Networks.(DOCX)  Click here for additional data file

Genes (26): ETFB GPD2 RNASEL IFNA16 PRKRA RB1 NUB1 RIPK1 HIF1A GPC4 KANK2 SPG21 DDX3Y MAVS TIRAP HMGCL DRG1 CTSA PTPN2 IDI1 IFNK DDB2 HSPD1 RAB12 LCK ENTPD2
Column: pone.0132384.s008.docx-9-Molecules_in_Network_10
Caption: significantly up- or down-regulated proteins (the so called “focus” members) (S4 Fig, S2 and **S3**)  Details of 11 Networks.(DOCX)  Click here for additional data file

Genes (20): CUL5 IDH2 CLDN3 IFNA16 SOAT1 ASB2 ERBB3 TIRAP ASB9 BAG3 MAVS IFNK BRD2 PRKRA AP1G2 PRKACA EIF2AK2 NUB1 ANXA11 EXOC4
Column: pone.0132384.s008.docx-10-Molecules_in_Network_11
Caption: significantly up- or down-regulated proteins (the so called “focus” members) (S4 Fig, S2 and **S3**)  Details of 11 Networks.(DOCX)  Click here for additional data file

Paper: PMC4498813
